Paper: PMC7994386
Gene lists read by software from the paper's tables and supplementary files (Rummagene). Names were converted to human gene symbols, whatever the organism studied; row order is not kept.

Column: 41467_2021_22140_MOESM5_ESM.xlsx-Sheet1-Supplementary_Data_2_Catalogue_of_80_driver_genes_mutated_in_multiple_myeloma_TSG_tumor_suppressor_gene
Caption: mutations in 80 known myeloma driver genes in the myeloma precursor conditions (Supplementary Data **2**)  Supplementary Data 2
Genes (79): ABCF1 ACTG1 ARID1A ARID2 ATM ATRX BCL7A BHLHE41 BRAF BTG1 CCND1 CDKN1B CDKN2C CREBBP CYLD DIS3 DNMT3A DTX1 DUSP2 EGR1 EP300 FGFR3 FUBP1 H1-3 H1-4 H1-5 H2BC12 HUWE1 IDH1 IDH2 IRF1 IRF4 KDM5C KDM6A KLHL6 KMT2B KMT2C KRAS LCE1D LTB MAF MAFB MAML2 MAN2C1 MAX NCOR1 NF1 NFKB2 NFKBIA NRAS PABPC1 PIK3CA PIM1 POT1 PRDM1 PRKD2 PTPN11 RASA2 RB1 RFTN1 RPL10 RPL5 RPRD1B RPS3A SAMHD1 SETD2 SF3B1 SP140 TCL1A TENT5C TET2 TGDS TP53 TRAF2 TRAF3 UBR5 XBP1 ZFP36L1 ZNF292
